Gene lists read by software from the paper's tables and supplementary files (Rummagene). Names were converted to human gene symbols, whatever the organism studied; row order is not kept.

Genes (70): YWHAB, JUN, PSMB10, FCGR2A, SLC6A6, ASGR2, IBTK, ARF3, LRRK2, CCR2, ESS2, TOMM70, IL12RB1, GSDME, CFD, PFKFB3, SHMT1, GNLY, VPS41, CD79B, SERINC3, GZMH, GNA12, PDE4D, FAM174A, HOOK2, VNN1, CTSB, OSCAR, CCDC125, ATMIN, FADS1, VPS13B, IL10RA, EMP1, CNOT8, CCT3, IDH1, OLR1, SPATA20, RASGRP4, SEMA4C, GSTM1, CDK2, RGS1, GASK1B, MBD1, GALNT6, RELB, PELI1, SLC22A15, IFI6, NCF2, STRADA, TLE5, DGCR6, NCF4, NUP58, RNF7, SOX8, SLC22A4, CHN2, LPGAT1, NHLRC3, LGALS8, SART3, RNF144B, HBB, TMEM134, DPP7
Column: pone.0214061.s004.csv--Unnamed_1
Caption: the list of transcripts and corresponding gene names is available in the supplementary material (**S4 Table**)  Transcripts (genes) selected via elastic net by social environmental factor.(CSV)  Click here for additional data file

Genes (24): SASH1, COMT, FH, PPP2R5C, IL12RB1, HAUS8, KLRF1, NDRG1, DPP7, CAMK1, PTPN22, MBP, NFKB2, DUSP11, PID1, NETO2, IER3, GDE1, CXCL8, CD55, CPNE8, MTMR11, PLIN2, AFMID
Column: pone.0214061.s004.csv--Unnamed_3

Genes (10): HOXA5, KPNA2, IFI6, VNN1, IL1RN, ENTR1, PSEN1, DPEP2, MATK, SLC22A4
Column: pone.0214061.s004.csv--Unnamed_5

Genes (7): IL1RAP, ASGR2, IDH1, SART3, ADORA2B, SLC6A6, CASP1
Column: pone.0214061.s004.csv--Unnamed_7

Genes (44): SEMA4C, ETV3, SHMT1, EIF6, HNRNPH1, USP1, FCGR2B, ZBTB44, IER2, FBXO38, PLAAT3, ABHD17C, PPP2R3C, PPP2CB, ZNF146, RAB8B, SKAP1, BNIP3, TASOR, IDH1, HNRNPL, CDKN1C, RLF, EID2B, PDP1, IDO1, EXT1, VAPA, CDC25B, GPCPD1, GBGT1, HLA-DRB1, UTS2, RUNX3, CR1, ADRB2, SNRPD1, CEP19, HLA-DQA1, GPR183, SLC44A1, VPS41, SLC31A2, MCEMP1
Column: pone.0214061.s004.csv--Unnamed_9

Genes (1273): NECAP2, ASGR2, H3C10, CPED1, HAT1, ABCA1, OLR1, DCAF11, MS4A1, RAB8B, CCDC92, DGCR6, CLEC1B, POLR1G, RSAD2, TSN, NDUFB7, MAFG, PPBP, ALDH2, ACP3, NINJ1, FOLR3, RAB34, SLC43A2, AP4B1, PTAFR, ZNF514, CD81, RMND5A, ETS2, DPYSL2, MYOF, DPP7, ADGRE2, DYNC1H1, SNAPC5, TADA1, TES, ATP5PF, ABHD17C, PLCB1, HOXA5, CCL2, CCDC61, COQ10A, ZNF69, RPL17, SIRAL2, ANKRD10, HNRNPL, BLTP3A, GPCPD1, CSRNP1, LGALS3BP, GSTM1, ZC3H12A, COL9A2, CTSB, TMEM135, MACF1, ADORA2B, TRAPPC4, ST3GAL1, CPVL, WDFY1, REL, ARFGEF1, MYCBP2, ARHGEF18, CPNE8, PAM, NQO2, KHDRBS3, CSF1R, EXT1, TOR1AIP1, IFI44L, MRPL3, DDX24, RASGRP1, PDK4, WDR82, ZNF385A, GPR183, RIPOR2, OAS2, IL1RAP, CLEC12A, RNASEL, CLEC10A, CHN2, NMB, FCRL2, PSEN1, IFI27, JCHAIN, BPI, SERINC3, RNASE3, C1QB, MBNL2, APPL1, AQP9, CYB5D1, UTP15, ARFGEF2, ANTKMT, TPD52L2, RUNX3, MSI2, CPPED1, BRD8, SLC7A5, FEZ2, MED23, SORL1, GOLIM4, TREM1, CD33, RECQL, RNF7, RNF126, LYST, TBC1D4, RFLNB, RASD1, RUNX1, M6PR, TNFSF10, SLC40A1, VNN1, OSTM1, TLE5, FES, LCMT1, THOC5, PRAM1, CTSH, NDUFS2, IFIT1, WARS1, STYX, ACRBP, CACYBP, AP3D1, PCBP4, PHACTR1, ATP6V1B2, SETX, MS4A14, VAV2, APP, CAST, WAC, PSMG1, ZEB2, SMARCA5, GRPEL2, STARD7, TNS3, JUND, PPRC1, OS9, ZFP36L2, ARHGAP26, CHD1, ASCC3, NOD2, NSF, SPATA20, CCDC146, SLC25A51, COASY, ARID1A, MCTP1, SLC5A3, SRPRB, RCBTB2, ANKRD17, SEMA4C, ZNF14, IGF2R, CLCN7, CDC42, CXCL2, ASPH, CYP1B1, MIF, FLOT1, NUDCD2, CD38, EIF4H, CXCR5, FNDC3A, SULT1A1, RETREG2, SAMM50, AHSA1, GALNT6, SLC15A3, NRBP2, SLC27A3, FOSB, LRG1, PTPN22, GPR137B, ATP6V1D, PFKFB3, LMBR1L, LYSMD3, CD164, UBE2L6, H1-2, RNF19B, GBGT1, MANF, TNFAIP6, FADS1, SLC22A15, ATAD1, TUBB, KPNA2, GNA12, EPSTI1, RIPK2, PRF1, GNS, GMEB1, PPIF, LIF, PPP1R15A, SACM1L, NOL7, FURIN, CD79A, DDIT4, LGALS2, CD3D, TMEM176B, TNF, TACSTD2, TASOR, CLTC, CNDP2, RHBDF2, RETN, TGFBI, PHIP, ADM, RILPL2, DDX59, ZNF549, CHD9, CHKA, CLK1, SNRPD2, RABL2B, VAMP5, FPR1, CTSL, DHRS3, GASK1B, HLA-DRB3, RBBP4, BNIP3, LCN2, CISH, CD163, AGL, SP3, NLRP12, JUNB, MRPS27, TOP2B, EIF3A, HP, SEMA3E, CAMK2G, SRSF6, ARL4A, MCOLN2, FEM1C, RNASEH2B, SRP54, ZC3HAV1, CDKN2D, CCL5, NUP43, ADGRE1, CYRIA, STAT1, BCL10, RGCC, MAN2C1, UBA6, HES4, CD151, INSIG1, LSM5, NXT1, TNPO1, MX1, CFD, NIPBL, SHFL, MRPL20, ORM1, MED13, VCL, LDLR, CCM2, TLR1, XAF1, CTSZ, CXCL8, TIMP2, MPZL2, NLK, NEU1, KRAS, SNAP23, CNOT6L, TRAPPC12, EPB41L3, IDH1, LARP4, GP9, SULF2, HAUS8, QKI, FYTTD1, GSDME, PRKAG2, SPI1, EP400, ETV3, ZNF467, ARL5B, NAGA, CD9, VENTX, LACTB2, DHRS9, CHST15, HLX, STX11, ACKR3, CNTRL, TK2, ZMYND19, TENT5C, COBLL1, PPP1R10, MTMR6, CD1D, CRLF3, IQGAP1, EEF1B2, AKR1C3, ZNF75A, NPC1, ERGIC1, NCF4, FOS, MRPL37, LYPD3, PPP1R16B, XPO4, NR3C2, SKAP1, KCTD12, CXCL9, JARID2, FHIT, CS, HOOK3, RNF4, LDLRAP1, HEG1, GPR84, KCNJ2, APBB1IP, KIAA0930, CSF3R, RNF144B, PA2G4, TCL1A, MMP9, CD300C, CAVIN2, METTL3, NDRG1, TLR2, GOPC, H2AJ, PI4KA, ZNF302, VCPIP1, SLC35A5, UTP14C, GAS7, GPI, RNASE2, MIGA1, TFB2M, C6orf120, IFIT5, XRN1, ATP2B1, GDE1, TEAD2, NR3C1, SNCA, BCL3, TLR5, PTPN11, SERPING1, RIN2, LMNA, ZNF106, FCER2, ATG16L2, ADAM8, RAB2A, BCL9L, TMEM134, CLCF1, COA3, FAM43A, PNRC1, MBP, PIK3CD, ABCC1, MCMBP, CCT6A, ELANE, C5AR1, POLR3F, NKG7, MAT2B, TNFSF13B, SNRPB, ATP11B, PPP2R5C, OAF, CD55, CCL3L1, NUDT6, UCP2, CWC22, TNFSF8, FUT4, CCND3, SEMA4A, IDO1, EIF5A2, NDUFAF1, PELI2, ISG20, NACC2, FRAT1, SOX8, CASP1, MGAT2, CD14, HBB, DOCK2, ITGAV, MEX3C, VCAN, DCTN1, C9orf72, PSMB5, SIT1, AFMID, XKR8, ACSL1, AKR1A1, PIM1, EGR1, G3BP1, SERPINB9, S1PR4, GADD45B, ZNF296, SUCO, GNG11, TRAPPC10, RIGI, CNPY2, NFKB1, STX7, PLEKHF1, MTMR3, TGFA, MBD1, PGD, SBK1, DVL3, PTDSS1, CTDSP2, EIF2AK3, PLAAT3, MAFF, APMAP, CARD11, NFKBIZ, ASB8, SMARCC2, SMCO4, BICD2, DNAJB14, MNDA, NAA50, DOCK10, ALG5, TRIAP1, LTBR, SAFB, CEP95, SIK1, PKM, ZNF331, PLA2G7, E2F5, ADAR, FCRLA, ZNF146, SOS2, WDR74, MTRR, TIPARP, TNFRSF21, BTN3A3, GPR132, NOD1, DYNLRB1, SETBP1, EMP1, CTSG, PEX16, MS4A4A, TSPAN9, DMXL1, SAG, LTF, KAT6A, RNF24, MCEMP1, PLSCR1, DMTF1, NXF1, ITGA4, ACADVL, CCT3, LONP1, PPA2, FASN, ERLIN2, PTGS1, ESS2, BRD2, RESF1, EIF2AK2, FAS, UNC93B1, FCRLB, GIMAP4, ABRAXAS1, TMEM14C, CXCL1, ANKRD9, SLC12A2, UGDH, ATMIN, SDHC, LILRA5, CTNNA1, ZMYM1, ANKRD22, MRPL43, ZNF689, MTDH, TLR10, U2AF1, NETO2, HBD, UTS2, MCMDC2, HNRNPH1, LIG3, LMOD3, USP1, FGFBP2, OCIAD2, C11orf21, BCAT1, TTC38, TCP1, ADA2, GPNMB, ZFHX3, MARCKS, PTPRCAP, UTP3, MCM3AP, ALDH3B1, MAN2A2, GLMP, LYSET, LIPA, UBAP1, NHLRC3, GIMAP6, OAS1, PKD2, LILRB4, WDR11, ATXN1, IRF2, NFIL3, DEFB1, SNX17, PLCL2, OAS3, HLA-DRB1, RAB20, MEF2C, RXRA, FBXO9, XRCC2, CDC42EP2, PSMA5, PSMD13, CNOT1, CCR1, CD36, SPG11, SC5D, ID2, SREK1, CTCF, EIF4G1, LRP3, BHLHE40, SLC16A6, AVPI1, CCL8, FBN2, TMEM51, ARPC4, RO60, ID3, YWHAB, GNPDA1, LGALS3, NAMPT, ABAT, KIF20B, PID1, CAMP, SLAMF6, LAMTOR3, ETV6, HM13, STRADA, GPR18, ZNF395, SMG7, HMGB1, KPNA6, SAMSN1, KCNMB1, PPIB, PSMB9, SLCO3A1, CTBP2, TRPT1, MS4A7, IRAK3, CTSK, UHRF1, LILRA1, FSCN1, WDR1, HELZ2, SP4, SYTL3, HLA-DOB, ABHD17B, STX16, ARL2, MEGF9, KPNB1, AKAP11, CD300LB, GZMK, FH, WSB2, NUP58, GIMAP7, IFITM1, TM9SF1, NEDD9, BUB3, TUBB1, CYBC1, VAPA, RAB5C, DMXL2, SSR3, ICAM2, BOLA3, RLF, IFIH1, LANCL1, RAB1A, KIF21B, NCF2, AKT1, CORO1A, MAD1L1, PTPN12, FYCO1, VTI1B, TSPAN17, REV1, PELI1, MAPKAPK3, NFATC3, DDX17, SFPQ, SPAG1, TMEM176A, B4GALT5, TMX4, PRKD2, C6orf89, PSMD14, GBP1, SAMHD1, IER2, MATK, OSBPL11, IL1B, APEH, GAA, PTP4A1, SIRPA, TSNAX, LRPPRC, IL10RA, CREB5, ABCG1, ARPC1B, IL12RB1, GIMAP1, IRF5, KDM3A, KLF4, CLEC4F, B9D2, DAPK1, TTC13, HLA-DRB4, NAAA, EXOSC10, ERAP2, ZBTB43, CDIPT, KCTD20, SEL1L3, ZMAT3, MBD2, G0S2, CMTM2, THBS1, EID2B, PDS5B, BASP1, PAPOLG, SLC49A4, NFKB2, DCK, CEP350, ACTA2, TOB1, RASGRP4, CLIC4, CLEC4E, RCHY1, IFI27L1, MRPL46, SLC39A8, CXXC1, NADK, SRSF11, FCGR2A, TMEM106B, IRAK2, SORT1, VPS41, METTL21A, IFI16, PSMB8, BTG3, PDE4D, SEMA4D, FOSL2, RUFY1, PPP1CA, ZNF682, TNFSF14, ZNF232, PPAT, DAPP1, AFF1, IL32, IARS1, TNFRSF9, RSRC1, PPP2CB, TRPC4AP, ARHGAP30, SERPINB8, NUP188, CD68, HLA-DQA1, IFI35, INKA2, PARP12, SH2D1B, FFAR2, GPR162, KLHDC10, MEI1, EIF5, POLR2L, TMEM165, PPP1R11, TAGLN2, MAK16, NOL8, PCTP, MAN2B2, TMX1, TPP1, FAM13B, ZFP36L1, INTS3, CYCS, PRKCZ, SEC14L1, SLC31A2, TAP1, AMY2B, STAP1, ANKRD12, IBTK, MMUT, ERO1A, SNRNP200, CASP2, C9orf40, MAP3K8, TXLNA, GTF2H1, DICER1, FRAT2, DPYD, DDX23, MSRB2, NLRP3, ERI3, TREML1, MAP4K4, TBC1D9, CSTA, BIN1, GNA15, TCN2, NABP2, FBXO38, LY6E, RBM47, FASTK, FCGR2B, QRFPR, PRCP, APOBEC3A, GAB2, NIPA1, TMEM70, RAB24, H2AZ2, CD47, MTMR12, DUSP11, MS4A6A, CYP27A1, TGIF1, TRAPPC6B, TRIM22, NRGN, WDCP, IMPA2, XRN2, FIBP, ADSL, ALAS1, ATP8B4, COMT, ARHGEF1, GNA13, VPS13B, ANXA5, CSNK1G1, AHCY, TLR4, ISG15, CD83, TSC22D1, CCL3, IL4I1, TGOLN2, ACAA1, INTS8, CXCL16, ZBTB17, IL27RA, SELPLG, GSTM2, FZD2, CHMP1A, CDK2, VEGFA, MRPL55, NARS1, KLF10, SLC11A1, CHAMP1, ZMIZ1, AIM2, PEX11B, SIPA1, TRAPPC2L, GNAQ, PDP1, AP5M1, PNP, GNE, RPA1, CCDC125, TBXAS1, ADRB2, NABP1, F5, LRRC25, CXCR2, CCBE1, SLC44A1, RASSF2, FKBP14, DPH6, RABGAP1L, SNX1, HCFC2, TWF2, C12orf57, IFI27L2, IL1RN, SLC22A4, DUSP6, TUT7, TTLL4, IFI6, CASP6, SLC16A3, GMPR2, MRPS10, GCA, OTULINL, GSDMD, CX3CR1, CR1, CARD9, MX2, VPS13C, PDGFC, NBR1, MAPK14, NDUFA13, EPRS1, DUT, NDUFC2, KCNH6, BCL6, SOD2, RPS26, TNFRSF8, TNIP1, IRS2, NAIP, FPR2, SAMD9, DR1, SURF4, FKBP5, GRN, OPA1, SNRPD1, LILRB2, ARL4C, CYFIP2, METTL25B, SH3GLB2, BANK1, CFAP74, NOTCH2, DDX19A, LSP1, AHSP, CLEC7A, TSLIG3A, MCL1, AHCTF1, FCHO2, ELP1, LAPTM4B, MXD1, PRKCB, ALDOA, WDR7, CHURC1, ECHDC3, RTN1, LRRC47, TOMM70, PRADC1, ZZZ3, ZNF181, LHFPL2, RELB, TGFBR3, CPSF1, IRF7, SLC2A6, ZNF281, TAF15, THBD, RELA, UROD, LPGAT1, COXFA4L3, ROCK1, ANPEP, ICAM3, OSCAR, KCNJ15, F13A1, DMAC2, PPM1D, MYC, BRD7, SERPINB6, CNPY3, PILRA, NCF1, ADORA2A, NR4A2, TMED10, SWAP70, PLXNC1, DNLZ, DENND3, P2RY13, ARF3, PSMA3, PTGS2, GCLM, WDR41, RUBCN, ATR, MTMR11, ZC3H12C, CDKN2AIP, HILPDA, TUBA1A, CDC25B, CCT4, LEPROTL1, SERPINA1, MAX, ACSL5, ZBTB44, RPL23, CAMK1, SHMT1, RALY, LST1, ZNF644, KYNU, TUBB2A, DDX51, SMC3, FCAR, RIOK3, MALT1, ZMYND15, S100A12, CLEC4A, PSMA4, F2RL1, IFIT3, DPEP2, BLZF1, HADHB, HLA-A, VPREB3, CD27, PSMB10, RASSF5, NMT1, LAP3, LTB, DUSP2, DNAJC10, TMEM140, GALNT1, PPP2R3C, CDC42SE2, C3AR1, KLF13, KLHL5, BTG2, TNFAIP3, CREG1, HOOK2, DDIT3, SMARCC1, TRAK1, ENTR1, OSTC, MTO1, LBR, P4HTM, DPP8, PIEZO1, LUZP1, SESTD1, IFITM2, TUBD1, SCGB3A1, CNOT8, PIM3, CDKN1B, SLC25A37, CD93, ELL2, KDM6B, PRDM1, SASH1, EIF3B, CD19, NAGPA, HOXB2, HES6, PPP3CA, STXBP2, CEP19, OASL, NDUFAB1, SAMD9L, H1-0, TMED3, CDKN1C, PLIN2, CD300A, HK2, DEK, TNFAIP8, SVIL, ITGAM, PLAUR, WDR73, VPS4A, PRKAR1A, BTF3, CMKLR2, CYFIP1, LRRK2, LYZ, NDUFAF4, ARL6IP1, PPP1R14A, SEC24A, NFKBIE, NRG1, ZNF638, MAFB, GNLY, NFE2L2, SON, PAFAH1B1, FAM174A, OSM, DNAJB1, GZMH, BID, LIAT1, CD82, IER3, F12, FLVCR2, CTTN, MKKS, CD79B, CCR2, BST2, EMILIN2, LGALS8, SRPRA, RAB27A, DRAM1, SERPINB2, CRISPLD2, ZNF557, RUSF1, EIF6, KLRF1, CORO1B, CXCL10, CARD19, GBP2, ABCC10, RPH3A, CDKN1A, STAT2, HEXIM2, CATSPER2, SLC6A6, APAF1, CTDSP1, CYLD, APBB2, STOM, JUN, SLC25A4, RGS1, MAN2A1, ZC3H4, MAP3K7CL, IFI44, MAP7D1, MTX2, NFE2, S100P, ANKRD37, DENND1B, IFI30, MICAL2, GAK, RPLP0, FBXO3, PPP3R1, TMED1, SART3, CA2, DCPS, ZNF384, MED16, EED
Column: pone.0214061.s001.csv--Unnamed_2
Caption: in more than one study, we only included it once in the gene set (**S1 Table**)  List of socially sensitive genes.(CSV)  Click here for additional data file

Genes (163): TOMM70, CLK1, RGS1, GSDME, REV1, RAB24, TNFSF13B, CD79B, IDH1, NR4A2, IRAK3, RIPK2, C6orf120, LAP3, SETX, OCIAD2, IER2, LPGAT1, GALNT6, MCL1, HMGB1, SHMT1, TNFAIP3, EMP1, SESTD1, S1PR4, FCGR2A, IL1B, CX3CR1, STX11, SEMA4D, STOM, CRISPLD2, KLRF1, RASGRP4, VNN1, PNP, CA2, RNF144B, FCRLA, SP3, COBLL1, NCF2, NXF1, ARF3, TLR10, EEF1B2, CD36, CYRIA, MS4A1, LGALS8, STRADA, OAF, RPL17, CD19, ADORA2A, BRD7, YWHAB, NUP58, BRD8, GASK1B, JUN, NDUFB7, EPB41L3, IBTK, CEP350, TENT5C, LGALS3, EXT1, ANKRD37, TUT7, SLC22A4, CTSB, LRRK2, NABP1, HOOK2, SON, DDX59, CXCR5, DGCR6, CDK2, BRD2, FAM174A, CCR2, SOX8, CHN2, NACC2, NHLRC3, CHST15, SLC31A2, ATMIN, KYNU, IRS2, RNF7, HBB, PPP3CA, RAB20, IL10RA, ARHGEF1, SLC22A15, GADD45B, AGL, CDC42, OSTC, WARS1, TAF15, VPREB3, CD163, PDGFC, DDX19A, LTB, CCDC125, BANK1, PELI1, RELB, NLRP3, FOS, MRPS10, ADRB2, ETS2, PSMD14, CD38, CFD, TLE5, HAT1, RAB34, ZNF281, IL12RB1, OSCAR, PSMB10, IFI27L1, PFKFB3, STAT1, FCAR, PTGS2, PRKAR1A, AHCTF1, SH3GLB2, MBD1, ASGR2, GAB2, PSEN1, IMPA2, CD79A, PLCL2, ADORA2B, MSRB2, SART3, DUT, JUNB, JUND, DNAJC10, TAGLN2, ATP2B1, OSM, SOS2, GNA12, FOSB, IER3, GSTM1, TLR5, DPEP2, FADS1
Column: pone.0214061.s003.csv--Unnamed_1
Caption: (196). The list of transcripts significant at p<0.05 is given in the supplementary material (**S3 Table**)  Transcripts (genes) with p<0.05 in linear regression analyses by social environmental factor.(CSV)  Click here for additional data file

Genes (156): NETO2, TGIF1, OTULINL, SERPINB2, PDGFC, AQP9, TMEM165, PID1, MAX, CSF1R, USP1, PSMA4, CCL3L1, TBC1D9, SLC27A3, COQ10A, COMT, OSM, EPRS1, ALDOA, ARL6IP1, TMX1, SNCA, C9orf72, TREM1, RAB8B, DPP7, FCAR, MTMR11, DUSP11, MRPL20, BCAT1, CDKN1A, GRN, CD55, IL12RB1, ZNF69, CLIC4, EIF3B, TIPARP, IER3, TAF15, ROCK1, JUN, RASSF5, ZNF689, NR4A2, CD9, CXCL8, MALT1, MCEMP1, ZNF75A, RUSF1, MAP7D1, GNA12, CCM2, MAFF, TNIP1, MYC, MYOF, PPRC1, PLIN2, CTDSP2, HELZ2, TSN, OAF, UBAP1, PDP1, JUNB, EIF3A, KLRF1, NFKB2, SULF2, CORO1A, KLF13, FYTTD1, FASN, GDE1, KPNB1, CX3CR1, GZMH, CLEC4E, ELP1, ZNF296, RNF126, NFIL3, ZNF395, UCP2, LRG1, CPNE8, SLC49A4, OLR1, HAUS8, RAB20, TMEM106B, UTP3, PTPN22, GAS7, IRAK3, SASH1, INTS8, CSTA, NDUFC2, TEAD2, RHBDF2, FOS, CTDSP1, SERPINB8, BID, F2RL1, ZC3H4, SLC43A2, RIPK2, CAMK1, TMED3, RGS1, CS, SLC22A4, ENTR1, ARHGEF18, IER2, FH, IDH1, VNN1, MBP, PTGS2, SNX1, STX11, FPR2, PIK3CD, HADHB, IFI30, GPR183, FRAT2, SLC35A5, NOL7, SMARCC1, PLXNC1, SLC2A6, PPP2R5C, TSLIG3A, CPSF1, EIF5, NUP43, UNC93B1, RMND5A, CCL3, CDKN1B, GOLIM4, NDRG1, AFMID, JARID2, SMARCC2, PI4KA, CHAMP1, ANKRD37
Column: pone.0214061.s003.csv--Unnamed_3

Genes (89): CD300C, DNAJB14, MTDH, RIN2, MSRB2, FIBP, PPP3CA, RUNX1, PPA2, FBXO3, FASTK, GCLM, FCAR, GMEB1, TNIP1, SLC11A1, SART3, APP, MX1, IL27RA, RIPOR2, BRD7, LYSET, ITGAM, ZZZ3, LILRB4, CTTN, TNFSF14, HOOK3, ANPEP, LCMT1, ABHD17C, CD82, MBD2, VNN1, NINJ1, ACSL1, ASGR2, UTP3, GNA12, GNS, IFITM2, PCTP, CASP2, DDX19A, DPYSL2, FSCN1, GSTM2, MAN2B2, CD14, QKI, PGD, CYP1B1, EEF1B2, HES6, RUFY1, NACC2, MALT1, LTBR, HBD, SAMSN1, CNOT6L, BOLA3, MTMR11, IL1RN, SLC16A3, ATP5PF, TMEM14C, PNP, RAB27A, KCNJ15, DDX23, GIMAP4, MAP7D1, DCK, ADM, BCL3, UTP14C, CR1, DPYD, NCF4, EIF3B, PEX11B, ALDH3B1, ORM1, ANKRD37, HM13, LDLR, AKR1A1
Column: pone.0214061.s003.csv--Unnamed_5

Genes (156): DENND3, ARHGAP26, MRPL46, CTDSP1, TGIF1, RALY, SNX1, DMTF1, PNP, SEMA4D, GAK, ARHGAP30, PTGS1, ZZZ3, NIPA1, SIRPA, SLC39A8, KPNB1, FIBP, ID2, TSNAX, CAMK2G, LSP1, PIK3CD, KLHL5, CPSF1, RBBP4, LPGAT1, ARFGEF1, C9orf72, CLEC10A, ZC3H12C, VAPA, PRKAG2, CNTRL, AP3D1, PPP2R5C, FPR1, ZNF467, KIF20B, TGFBR3, FBXO3, FAM13B, BRD2, RPLP0, UROD, PSMB9, TNS3, PLCB1, VTI1B, MAP7D1, FCHO2, RO60, GSDME, TNFRSF21, RNASE3, LGALS3, GPR84, AVPI1, ANKRD12, TLR1, RUSF1, MRPL55, ZNF106, PTPN11, PDK4, CXCL9, TRAPPC10, CDC42, NAMPT, MRPS10, ZC3HAV1, PLAUR, FYCO1, TOP2B, ATR, STYX, SNRNP200, HOOK3, ZC3H4, CLK1, PI4KA, KIF21B, ATP2B1, NABP2, SULF2, MS4A4A, CEP95, LONP1, DUSP2, BRD7, SMC3, NIPBL, EP400, KIAA0930, MAP4K4, MTMR6, CMTM2, COL9A2, EPB41L3, ARHGEF18, PDP1, TMED1, TBC1D9, REV1, RAB34, ADM, QKI, CTDSP2, ALG5, RBM47, FES, CHD1, PPP1R16B, ENTR1, H3C10, GAB2, KLF13, BICD2, PSMA5, CHD9, MS4A6A, MACF1, SPG11, NFKB1, EIF3A, PRKCB, ITGAM, TOR1AIP1, PPRC1, PSMD14, CAST, SAFB, EPRS1, TIPARP, TES, NDUFAF1, ANKRD17, LRRC47, MAN2A2, NRGN, MAX, ELL2, PIEZO1, TGOLN2, ARID1A, PSEN1, SLC25A4, NUDT6, TTC13, ZFP36L2, GNPDA1, ERI3, ASCC3, PLCL2, MAP3K7CL
Column: pone.0214061.s003.csv--Unnamed_7

Genes (64): MAPKAPK3, SLC22A4, SRSF6, FCER2, SMG7, SEMA4C, LMNA, SLC6A6, CD55, OSTC, SEC14L1, RASGRP4, HBD, RAB34, ZMYND15, AHSA1, TNFAIP6, TTLL4, EGR1, FEZ2, TNS3, ADAR, XPO4, PAFAH1B1, PSMD14, P2RY13, HOXB2, EMP1, CX3CR1, AFF1, IL10RA, TBXAS1, ADORA2B, IL1RN, WDR11, CCR2, ASGR2, GSDME, SART3, PDGFC, DNAJB14, ANKRD22, NLRP3, ADORA2A, FKBP14, IDH1, KPNA2, IL1RAP, TCP1, SOD2, LANCL1, CSNK1G1, GPR84, BNIP3, ARFGEF2, CXCL16, MTMR3, CDC42, CASP1, CLIC4, KLHL5, FNDC3A, SYTL3, HAT1
Column: pone.0214061.s003.csv--Unnamed_9

Genes (108): VAPA, NRG1, ADORA2B, PPP2R3C, TMEM165, TMEM134, PPP2R5C, IER2, IQGAP1, FLVCR2, LST1, G3BP1, CDC25B, VPS41, TSLIG3A, EIF5, CEP19, LHFPL2, RASGRP1, ABHD17B, IDH1, BNIP3, DR1, ATP5PF, F13A1, SWAP70, TENT5C, ERGIC1, SEL1L3, CASP2, ATP11B, CDC42, PIM1, DEK, APAF1, CYFIP1, RUNX3, ADRB2, FBXO38, AIM2, ADM, RAB8B, GCA, CD163, HNRNPH1, CNOT8, ZBTB44, FSCN1, OSBPL11, CDC42EP2, EXT1, HLA-DQA1, EIF6, CD82, S1PR4, LRRC47, ABHD17C, PNP, PLAAT3, SAMSN1, HLA-DRB1, CYP1B1, NSF, CXCL10, CLTC, RAB2A, RIN2, RLF, CCL8, PPP2CB, SLC44A1, KLF10, APMAP, OCIAD2, ADORA2A, SLC39A8, SNRPD1, PKM, RAB27A, MCEMP1, ACADVL, SLC16A6, IDO1, SKAP1, CYB5D1, FCGR2B, EID2B, ID3, GPR183, PELI1, CA2, GNA15, GPCPD1, DNAJB14, USP1, ZNF146, SEMA4C, CDKN1C, CDKN2D, ASGR2, MAP3K7CL, TM9SF1, HNRNPL, ARL6IP1, CR1, BTG3, ETV3, GBGT1
Column: pone.0214061.s003.csv--Unnamed_19

Genes (53): ZMAT3, HLA-DRB3, ABCC1, HM13, AKAP11, GAA, CD27, ASPH, P2RY13, TOMM70, SKAP1, RGCC, FBXO9, PKM, OCIAD2, TLR2, VEGFA, TLE5, ESS2, IL32, CDC42, AVPI1, KCNJ2, LIAT1, TBC1D4, NIPA1, MATK, CD82, TSC22D1, DGCR6, UHRF1, MKKS, SMG7, SP4, EIF5A2, CYFIP1, RASGRP4, HLX, MED23, TMEM165, GZMK, OTULINL, PLEKHF1, HLA-DRB4, IL1B, TUBD1, CDC25B, CD3D, RASGRP1, EMP1, MSI2, LTB, MIGA1
Column: pone.0214061.s003.csv--Unnamed_21

Paper: PMC6459532
